Paper: PMC6160778
Gene lists read by software from the paper's tables and supplementary files (Rummagene). Names were converted to human gene symbols, whatever the organism studied; row order is not kept.

Column: thnov08p4733s5.xlsx-Sheet2-Supplementary_Table_4_The_differential_genes_10_connectivity_in_the_ceRNA_subnetworks
Caption: Supplementary table 4  Click here for additional data file
Genes (1510): ABCA1 ABCA13 ABCC5 ABCG4 ABHD5 ABI2 ABTB3 ACSL1 ACSL4 ACTC1 ACTN1 ACTR2 ACVR2A ADAM10 ADAM12 ADAM19 ADAM28 ADAM9 ADAMTS1 ADAMTS18 ADAMTS19 ADAMTS4 ADAMTS6 ADAMTSL1 ADARB1 ADCY3 ADD2 ADGRA2 ADGRB3 ADGRL3 AFDN AFF1 AFG1L AGO4 AHNAK AHR AKAP1 AKAP13 AKAP6 ALCAM ALDH1A3 ALDH9A1 ALG13 ALG2 ALPK1 AMER2 AMMECR1L AMOTL2 AMPD3 ANGPT1 ANK3 ANKRD10 ANKRD29 ANKRD42 ANKRD50 ANTXR2 ANXA11 ANXA4 ANXA7 AOPEP AP1S3 APBB1IP APH1B APPBP2 APPL1 AQP9 AREG ARF6 ARFGEF2 ARFGEF3 ARHGAP15 ARHGAP18 ARHGAP24 ARHGAP29 ARHGAP44 ARHGEF7 ARID1A ARID1B ARID2 ARID4A ARID4B ARID5B ARK2C ARL1 ARL11 ARL4C ARNT ARRDC4 ARSD ARSJ ASB7 ASCC3 ASL ASPN ATAD2B ATAT1 ATF6 ATF7IP2 ATP10B ATP11C ATP1B1 ATP2A2 ATP2B1 ATP6V0E1 ATP6V1B2 ATP8A1 ATP8A2 ATP8B1 ATP8B4 ATP9B ATRNL1 ATXN1 AVEN AXDND1 AXIN2 B2M B3GALT2 B3GNT5 B4GALT5 BACE2 BACH1 BAG4 BANK1 BAZ2B BCAR3 BCAT1 BCAT2 BCL11A BCL11B BCL2L2 BCLAF1 BECN1 BHMT2 BICDL1 BMP2K BNC2 BNIP2 BRD1 BRMS1L BRWD1 BRWD3 BTAF1 C18orf54 C1GALT1 C1RL C3orf52 C6orf141 C7 CA10 CA12 CA13 CACNA1C CACNA2D3 CACNA2D4 CACNB4 CADM2 CALCOCO2 CALD1 CALHM5 CALU CAMK2D CAMK2N1 CAMSAP1 CAMSAP2 CAMTA1 CAP1 CAPN2 CAPRIN2 CAPZA1 CARD8 CASP10 CASP7 CASP8 CAST CCDC102B CCDC125 CCDC6 CCDC62 CCDC66 CCDC85A CCDC88A CCDC89 CCL20 CCL3 CCL7 CCN2 CCNE2 CCNJ CCNT2 CCNY CCP110 CCR2 CCSAP CD109 CD163 CD164 CD274 CD276 CD2AP CD302 CD40 CD44 CD46 CD69 CD86 CD96 CDC14A CDC40 CDH6 CDK5R1 CDKN1A CDKN1B CDON CEP170 CEP192 CEP44 CEP68 CHD6 CHD7 CHD9 CHMP4C CHPT1 CHST1 CHSY1 CHTOP CIAO2A CILK1 CISH CKAP4 CLASP2 CLEC12B CLEC4D CLEC5A CLEC7A CLIP1 CLIP4 CLUL1 CMKLR1 CMTM6 CNOT6 CNOT7 CNTN3 CNTN4 CNTNAP3 COBL COL10A1 COL11A1 COL12A1 COL13A1 COL15A1 COL1A1 COL1A2 COL24A1 COL3A1 COL4A1 COL4A3 COL4A5 COL5A1 COL5A2 COL6A3 COPS2 COQ10B COXFA4L3 CPD CPEB1 CPEB3 CPQ CR1 CR1L CRACD CRB1 CREB1 CREBL2 CREG1 CREG2 CREM CRIM1 CRKL CROT CRTAM CSF1 CSMD1 CSMD3 CSNK1E CSNK2A1 CTCF CTHRC1 CTSA CTSB CTSK CTSS CTTNBP2NL CUL3 CXCL12 CXCL14 CXCL3 CXCL6 CXCL8 CXorf38 CYBB CYBRD1 CYFIP2 CYLD CYP19A1 CYP4V2 CYRIB DAB2 DACH2 DAZ2 DCAF1 DCBLD1 DCBLD2 DCDC2 DCN DCUN1D3 DCUN1D4 DDHD2 DDX46 DENND3 DEPTOR DERL2 DGKH DHX15 DIDO1 DIP2B DIP2C DIPK2A DISC1 DIXDC1 DKK2 DLC1 DLD DLG2 DLL1 DLL4 DMRT2 DNAJA4 DNAJB1 DNAJC3 DNAL1 DNM3 DNMT3A DNMT3B DOCK2 DOCK5 DOCK8 DOCK9 DORIP1 DPH3 DPP10 DPY19L1 DPYD DSC2 DSE DTNA DUSP1 DUSP2 DUSP22 DUSP5 DYNC1I1 DYNLT3 DYNLT5 E2F3 EBF2 EBF3 EDA EDA2R EDEM1 EDNRA EEA1 EEF2K EFCAB14 EFNB2 EGLN3 EGR3 EHBP1 EIF2B5 EIF2S1 EIF4A2 ELAVL2 ELAVL4 ELF4 ELK3 ELL ELL2 ELMO1 EMB EML1 EMP2 EMSY EMX2 ENDOD1 ENOX1 ENPEP ENPP5 ENTPD7 EPAS1 EPB41L3 EPB41L4B EPC2 EPDR1 EPHB1 EPM2A EPS15 ERBB3 ERC2 EREG ERGIC1 ERLIN2 ERMAP ERO1A ERO1B ESCO2 ESR1 ETF1 ETV1 ETV6 EZH2 F3 F5 FAM120A FAM20A FAM241A FAM76B FAM91A1 FANCD2 FANCM FAS FASLG FBLN1 FBN1 FBXO11 FBXO32 FBXO33 FBXW7 FCGR2B FGD4 FGF9 FGFR1 FHAD1 FKBP11 FKBP1A FKBP5 FLI1 FLT1 FMR1 FNDC3B FOSL2 FOXF2 FOXL1 FOXN2 FOXO3 FOXP1 FOXP2 FRMD4B FSTL1 FURIN FYCO1 FZD4 G3BP2 GAB1 GABRB3 GALNT2 GALNT4 GALNT5 GATA6 GBP1 GBP3 GBP5 GCC2 GCLM GCNT1 GCNT2 GDA GDAP1 GDPD1 GFPT2 GIMAP8 GINS1 GIPC2 GIT2 GJA1 GLCCI1 GLDN GLIS3 GLRX GLS GMPR GNAI1 GNG2 GNS GOLT1B GPAM GPBP1 GPC6 GPNMB GPR137C GPR161 GPR34 GPR85 GPSM2 GRAMD2B GREM1 GRIA1 GRIA2 GRIA3 GRIA4 GRIK2 GRIN3A GRM5 GRM7 GSK3B GTF2I GTPBP4 H2AJ HAVCR2 HBS1L HEBP1 HECW1 HECW2 HERC4 HEXA HFE HGF HIF1A HIPK3 HIVEP2 HLA-DMB HLA-DQB1 HLA-F HLF HMBOX1 HMGA2 HMGB1 HMGB3 HMGCL HMGCS1 HNMT HNRNPA1 HNRNPA2B1 HNRNPU HOOK1 HOXD1 HP1BP3 HPRT1 HPS3 HPS4 HPS5 HS2ST1 HS3ST3A1 HS3ST5 HSPA5 HTR2C HYCC1 ICOS IDE IGF1 IGF2BP3 IKZF1 IL10 IL15 IL18R1 IL1RAP IL6 IL7 ILRUN INA ING3 IQCH IQGAP1 IQSEC1 IQSEC2 IRAK3 IRF1 IRF2 IRF8 IRS2 ITCH ITGA1 ITGA2 ITGA4 ITGA5 ITGB1 ITGB3 ITGB8 ITK ITM2B ITPKB ITPR1 ITPRID2 ITSN2 JADE1 JADE2 JAG2 JAK3 JAKMIP1 JARID2 JMJD1C KALRN KAT6A KBTBD6 KCNE4 KCNH8 KCNK1 KCNK2 KCNK6 KCTD12 KCTD4 KDELR2 KDELR3 KDM7A KHDC4 KHDRBS2 KIAA0513 KIAA1217 KIAA1328 KIAA1549 KIDINS220 KIF1B KIF21A KIF5C KIT KITLG KLF11 KLF12 KLF3 KLF6 KLF9 KLHL18 KLHL2 KLHL21 KLHL24 KLHL32 KLRF1 KMO KMT2A KMT2E KMT5B KPNA4 KY LAMA3 LAMC1 LAMP2 LANCL1 LANCL3 LAPTM4A LATS2 LBR LCOR LDLRAP1 LEPROTL1 LHFPL2 LHX6 LIF LIMS1 LIMS3 LITAF LMAN1 LMNB1 LMO2 LMO3 LNPEP LOX LPP LRAT LRBA LRCH1 LRCH2 LRIG3 LRP1 LRP1B LRRC7 LRRC8B LRRFIP1 LRRTM3 LRRTM4 LTBP2 LUZP1 LUZP2 LY75 LYN LYVE1 M6PR MACF1 MACIR MAF MAFB MAGI1 MAGI3 MAL2 MALT1 MAMDC2 MAN1A1 MAN1C1 MAP1B MAP3K1 MAP3K20 MAP3K5 MAP3K8 MAP4 MAP4K5 MAP7 MAPK1 MARCKS MARK1 MAT2B MATR3 MBD4 MBD5 MBNL1 MBNL2 MBP MBTD1 MCFD2 MCL1 MCTP2 MDFIC MDM2 MED1 MED13L MED8 MEF2D MEGF11 MEIS1 MEST MET MEX3A MEX3B MFAP5 MFSD1 MFSD8 MGAT2 MGAT4A MGST1 MIB1 MICAL2 MICAL3 MICB MIER1 MKRN3 MLLT10 MMAA MMD MMP1 MMP16 MMP7 MMS22L MOBP MPP1 MPPED2 MPZL2 MR1 MRTFB MS4A4A MS4A7 MSANTD3 MSH2 MSR1 MTDH MTF2 MTHFD1L MTMR2 MTMR4 MTMR9 MTSS1 MTTP MTURN MXRA7 MYB MYCN MYCT1 MYD88 MYH11 MYLK MYO10 MYO15A MYO16 MYO1D MYO9A MYT1 MYT1L NABP1 NALCN NAP1L2 NAP1L3 NBEA NCAM1 NCOA7 NDEL1 NECAP1 NEDD4L NEGR1 NEO1 NET1 NEUROD1 NEUROD4 NEUROD6 NF1 NFAT5 NFATC4 NFE2L1 NFE2L2 NFIA NFIB NFKBIZ NHS NIBAN1 NID1 NID2 NIN NIPBL NKTR NMI NOD1 NOD2 NOL4 NOVA1 NPAS2 NPAS3 NPC1 NPL NPTN NPTX1 NRCAM NREP NRG1 NRP1 NRP2 NRXN1 NRXN3 NSD2 NTN4 NTRK3 NUAK1 NUB1 NUCB2 NXPH1 OAS2 OLFM3 OPCML OPHN1 OR51E1 OSBPL3 OSM OSMR OSTF1 OSTM1 OXR1 P3H2 P4HA2 P4HA3 PAAF1 PABIR2 PAFAH1B2 PAK3 PAK5 PALLD PAM PANK2 PAPOLA PAPSS2 PARP1 PARP11 PARP14 PARVA PARVG PATZ1 PAX5 PAX8 PBRM1 PCDH10 PCDH11Y PCDH15 PCDH17 PCDH20 PCDH7 PCDHA1 PCDHA5 PCDHA9 PCDHAC2 PCGF3 PCGF5 PCLO PCMTD1 PCMTD2 PCSK1 PCSK2 PCSK5 PCSK6 PCTP PDCD1LG2 PDE3B PDE7A PDGFRA PDIK1L PDK4 PDLIM4 PDPN PDS5B PDZD2 PELI1 PELO PEX13 PEX5L PF4V1 PFN2 PGM2L1 PGRMC1 PHACTR4 PHF11 PHF14 PHF20L1 PHIP PHLDB2 PI4K2B PIEZO2 PIK3R3 PIP4K2A PKIA PLAG1 PLAU PLB1 PLCB1 PLCH1 PLCL1 PLCXD3 PLD1 PLEKHA1 PLEKHG6 PLK3 PLS3 PLVAP PLXDC2 PLXND1 PMAIP1 PMP22 PNKD PNPLA4 POFUT1 POGZ POLR1F POSTN POU2F1 PPARG PPARGC1B PPCS PPM1B PPM1D PPM1E PPM1H PPM1L PPP1R26 PPP1R3B PPP1R3D PPP2R1B PPP2R2A PPP2R5C PPP2R5E PPP3CB PPP6R1 PRDM1 PRDM10 PRDM2 PRELID2 PRKACB PRNP PROX1 PRP4K PRPF38A PRR15 PRRG1 PRRG4 PRRX1 PRUNE2 PSMD10 PSMD11 PSTPIP2 PTBP2 PTBP3 PTER PTGDR PTGER4 PTGR3 PTGS2 PTHLH PTK2 PTP4A1 PTP4A2 PTPN12 PTPN2 PTPN22 PTPN7 PTPN9 PTPRC PTPRD PTPRE PTPRJ PTPRK PTPRM PTPRU PUM1 PUM2 PURA PURB PURG PXK QKI R3HDM1 RAB10 RAB11FIP1 RAB11FIP5 RAB27A RAB40B RABGAP1 RABGAP1L RAD23B RAD51 RAG1 RAI14 RALGPS2 RALYL RANBP17 RANBP6 RAP1A RAP1B RAP2A RAP2C RAPGEF2 RAPGEF4 RASGEF1A RASGRF2 RASSF8 RBBP6 RBFOX1 RBKS RBM26 RBM4 RBM5 RBM8A RBMS1 RBMX RBPJ RBPMS RBSN RCAN1 RCN1 RDH10 RECK RECQL REEP3 REEP5 RELCH REPS2 REV3L RGL1 RGS18 RGS2 RGS4 RHBDF2 RHOQ RIC1 RIC8B RICTOR RIMS1 RIMS2 RIOX1 RNASE4 RNF125 RNF128 RNF135 RNF144A RNF144B RNF149 RNF152 RNF213 RNF217 RNF38 RNF44 RNF7 ROBO2 RORA RORB RPGR RPL15 RPN2 RPS6KA1 RPS6KA3 RPS6KA5 RRM1 RRM2B RSBN1 RSBN1L RTCA RUBCNL RUFY2 RUNX1 RUNX1T1 RUNX2 RUNX3 RYR2 RYR3 S100Z SAMD12 SAMD4A SAMD8 SAMD9L SANBR SAR1B SATB1 SCAMP2 SCIN SCML2 SCN1A SCN2A SCN3A SCN8A SDC2 SDC4 SDS SEC11A SEC14L1 SEC23IP SEC24C SEC24D SEC61A2 SEL1L SELE SEMA3A SEMA4F SENP6 SENP7 SEPHS1 SERF2 SERPINB8 SERPINE1 SERPINH1 SET SETBP1 SETD5 SETD7 SFPQ SFRP4 SFXN5 SGMS1 SGMS2 SGTB SH2B3 SH2D1A SH3BGRL2 SH3BP4 SH3BP5 SH3GLB1 SH3PXD2A SH3TC1 SH3TC2 SHC1 SHPRH SHTN1 SIAH1 SIM2 SIRPA SIRT1 SIX1 SKI SLC11A1 SLC12A2 SLC12A5 SLC16A10 SLC16A14 SLC17A6 SLC22A16 SLC24A1 SLC25A24 SLC25A27 SLC25A37 SLC25A43 SLC2A13 SLC2A14 SLC2A3 SLC2A4 SLC2A4RG SLC31A2 SLC35A2 SLC35D2 SLC35F5 SLC38A6 SLC39A14 SLC39A6 SLC39A8 SLC39A9 SLC41A2 SLC44A1 SLC46A2 SLC4A10 SLC4A4 SLC4A7 SLC50A1 SLC60A2 SLC6A15 SLC6A6 SLC8A1 SLC8A3 SLCO3A1 SLITRK1 SLK SLMAP SMARCD1 SMARCE1 SMC2 SMUG1 SMYD2 SNAI2 SNAP25 SNAP91 SNCA SNRK SNRPN SNX10 SNX13 SNX4 SNX9 SOCS1 SOCS3 SOD2 SORCS3 SORL1 SOX11 SOX4 SOX6 SP1 SP100 SPARC SPATS2 SPEF2 SPOCK3 SPRED1 SPSB1 SQSTM1 SRGN SRPK2 SRPX SRSF1 SRSF3 SS18L1 ST6GALNAC3 ST6GALNAC5 ST8SIA4 STAC STARD13 STAT3 STAT4 STBD1 STC1 STEAP2 STEAP4 STK17B STMN1 STOM STOX2 STT3A STX2 STX7 STXBP1 STXBP5 STYX SULF1 SUMF1 SUMF2 SUSD5 SUSD6 SUV39H2 SV2B SVIL SWAP70 SYK SYN2 SYNCRIP SYNE1 SYNGR2 SYPL1 SYT1 SYT13 SYT16 SYT4 SYTL2 TACC1 TAF11 TAFA2 TANC2 TAPT1 TARDBP TBC1D1 TBC1D10C TBC1D12 TBC1D22A TBC1D2B TBC1D31 TBC1D7 TBC1D8 TBC1D8B TBC1D9 TBP TCERG1 TCF12 TCF20 TCF4 TCFL5 TCHH TCIM TENT5A TES TEX2 TFAP2A TFEC TFPI TGFB2 TGFBI TGFBR1 TGFBR2 TGM2 TGOLN2 THBS1 THSD7A TIAM1 TIMM17A TIMP2 TIPARP TLCD4 TLL1 TLN1 TLR4 TLR8 TMCC1 TMEFF1 TMEFF2 TMEM127 TMEM138 TMEM154 TMEM248 TMEM26 TMEM260 TMEM50B TMEM64 TMEM71 TMEM86A TMEM87B TMF1 TMOD3 TMTC1 TMTC3 TNF TNFAIP3 TNFAIP8 TNFRSF10B TNFRSF10D TNFRSF1B TNFSF10 TNFSF11 TNFSF12 TNKS TNRC6A TNRC6C TNS1 TOB1 TOM1L1 TOMM7 TOMM70 TOP1 TOX TOX3 TP63 TPCN1 TPK1 TPM1 TPM2 TPM3 TPP1 TRAK1 TRAM1 TRHDE TRIM14 TRIM33 TRIM37 TRIM9 TRIP11 TRPC6 TRPM3 TRPM7 TSC22D1 TSLP TSPYL2 TSPYL4 TTC7B TTC9 TUT4 TUT7 TWIST1 TWSG1 TXK TXNDC15 TXNDC16 TXNDC5 U2AF1 U2SURP UBASH3A UBE2J1 UBE2W UBE3C UFM1 UGCG UGP2 UGT8 UHMK1 UNK URI1 USP28 USP34 USP37 USP47 USP53 UTRN VASH2 VCL VCPIP1 VDAC1 VEGFA VEZF1 VPS13C VPS36 VPS37A VPS45 VRK1 VTI1A WASF1 WASHC4 WDR20 WDR33 WDR82 WIPF1 WNK3 WNT2B WNT4 WRNIP1 WTAP XCL1 XG XKR4 XKR6 XPO5 XPO7 YBX3 YLPM1 YOD1 YPEL2 YTHDC1 YWHAQ ZBTB10 ZBTB18 ZBTB20 ZBTB34 ZBTB38 ZBTB39 ZBTB5 ZBTB7B ZC3HAV1 ZCCHC14 ZDHHC17 ZDHHC23 ZEB2 ZFHX3 ZFP36L1 ZFP36L2 ZFP90 ZFPM2 ZFYVE16 ZFYVE21 ZIC5 ZKSCAN1 ZMYM2 ZMYM6 ZMYND11 ZNF117 ZNF207 ZNF217 ZNF24 ZNF248 ZNF25 ZNF286A ZNF292 ZNF302 ZNF326 ZNF333 ZNF33A ZNF397 ZNF436 ZNF451 ZNF462 ZNF469 ZNF507 ZNF516 ZNF595 ZNF638 ZNF678 ZNF697 ZNF704 ZNF711 ZNFX1 ZNRF2 ZSCAN12 ZYG11B

Column: thnov08p4733s11.xlsx-Sheet2-LOC100130705
Caption: Supplementary table 10  Click here for additional data file
Genes (38): COL1A1 COL1A2 COL2A1 COL6A3 COMP CSF3R DNAJC25-GNG10 EPO FGF9 FN1 GDPD3 GP6 IBSP IL2RB IL6 ITGA1 ITGA2B LAMA3 LAMB1 LAMC3 LDLRAD2 LRRC15 MET MUC22 NOS3 OSM PDGFRB PERM1 PPP2R2C PRG4 SGK2 SVOP TENM3 THBS1 TNR TNXB VSTM1 VWA2

Column: thnov08p4733s11.xlsx-Sheet2-MUC22
Caption: Supplementary table 10  Click here for additional data file
Genes (21): ARHGEF5 BUB1B-PAK6 CAMK2A CXCR4 GDPD3 ISLR2 MET NTN4 PAK6 PLXNA4 PLXNC1 RAC3 SEMA3C SHD SLIT1 SLIT2 SLITRK6 UNC5A UNC5CL WNT4 WNT5A

Column: thnov08p4733s11.xlsx-Sheet2-BUB1B-PAK6
Caption: Supplementary table 10  Click here for additional data file
Genes (8): COMP HBA2 HBB IL6 MET PECAM1 SDC2 THBS1

Column: thnov08p4733s11.xlsx-Sheet2-COL1A2
Caption: Supplementary table 10  Click here for additional data file
Genes (29): CCL18 CCL20 CCL24 CCL26 CCL3 CCL3L1 CCL4 CCL8 CCR4 CCR6 CILP CRLF1 CSF3R CXCR2 CXCR3 CXCR4 CXCR5 EPO IL1R1 IL20RB IL2RB IL6 MET MPL OSM PDGFRB TNFRSF12A TNFRSF18 TNFRSF9

Column: thnov08p4733s8.xlsx-Sheet2-Supplementary_Table_7_The_high_confidence_ceRNA_network
Caption: Supplementary table 7  Click here for additional data file
Genes (789): ABCA1 ACSL1 ACSL4 ACTR2 ACVR2A ADAM12 ADAM9 ADAMTS1 ADAMTS18 ADAMTS19 ADAMTS6 ADGRB3 AFF1 AFG1L AHNAK AHR AKAP1 AKAP13 AKAP6 ALCAM ALDH9A1 AMER2 ANKRD10 ANKRD29 ANKRD42 ANKRD50 ANTXR2 ANXA4 APH1B APPBP2 APPL1 ARF6 ARFGEF2 ARFGEF3 ARHGAP18 ARHGAP24 ARHGAP29 ARHGEF7 ARID2 ARID4A ARID4B ARK2C ARL1 ARRDC4 ARSJ ASB7 ASCC3 ATAD2B ATF6 ATF7IP2 ATP11C ATP2A2 ATP2B1 ATP6V0E1 ATP6V1B2 ATRNL1 ATXN1 B2M B3GALT2 B3GNT5 BACH1 BAG4 BAZ2B BCL11A BCL11B BCL2L2 BECN1 BMP2K BNC2 BNIP2 BRD1 BRMS1L BRWD1 BRWD3 BTAF1 C1GALT1 CA10 CA13 CACNA1C CACNA2D3 CACNB4 CADM2 CALD1 CALU CAMK2D CAMK2N1 CAMSAP2 CAMTA1 CAPN2 CAPRIN2 CAPZA1 CARD8 CASP7 CASP8 CAST CCDC6 CCDC85A CCDC88A CCNJ CCNT2 CCP110 CD109 CD164 CD274 CD2AP CD46 CD69 CDK5R1 CDKN1A CDKN1B CDON CEP170 CEP68 CHD6 CHD7 CHD9 CHST1 CHSY1 CIAO2A CILK1 CLASP2 CLIP4 CMTM6 CNOT6 CNOT7 CNTN4 CNTNAP3 COL12A1 COL13A1 COL15A1 COL1A2 COL3A1 COL4A1 COL5A1 COL5A2 COPS2 CPD CPEB1 CPEB3 CRACD CREB1 CREBL2 CREM CRIM1 CSF1 CSMD1 CSMD3 CSNK1E CTCF CTSS CUL3 CXCL12 CXCL14 CXCL8 CYBRD1 CYLD CYP19A1 DAB2 DACH2 DCBLD2 DCUN1D3 DCUN1D4 DDHD2 DERL2 DIP2B DLC1 DLL1 DNAJA4 DNAJC3 DNAL1 DNM3 DOCK5 DPH3 DPY19L1 DPYD DSC2 DUSP2 DUSP22 DYNLT3 DYNLT5 E2F3 EBF3 EDA EEA1 EEF2K EFCAB14 EGLN3 EGR3 EHBP1 EIF4A2 ELAVL2 ELAVL4 ELK3 ELL2 EMB EMP2 EMX2 ENDOD1 ENPP5 EPB41L4B EPC2 EPDR1 EPS15 ERBB3 ERC2 EREG ERLIN2 ERO1A ERO1B ESCO2 ESR1 ETF1 ETV1 F3 FAM120A FAM76B FAM91A1 FAS FBLN1 FBN1 FBXO11 FBXW7 FGD4 FGF9 FKBP1A FKBP5 FLT1 FMR1 FNDC3B FOXN2 FOXO3 FOXP1 FOXP2 FSTL1 FURIN FYCO1 FZD4 G3BP2 GALNT2 GALNT4 GATA6 GCC2 GCNT2 GDA GDAP1 GIT2 GJA1 GLS GMPR GNAI1 GNG2 GNS GPAM GPBP1 GPC6 GPR137C GPR85 GRAMD2B GRIA2 GRIA3 GRIA4 GRIN3A GRM5 GRM7 GSK3B H2AJ HBS1L HGF HIF1A HIPK3 HIVEP2 HLF HMGA2 HMGB3 HMGCS1 HNRNPA1 HNRNPA2B1 HNRNPU HPRT1 HPS5 HS2ST1 HTR2C HYCC1 IGF2BP3 IKZF1 IL10 IL15 IL1RAP IL6 IQGAP1 IQSEC1 IQSEC2 IRF1 IRF8 IRS2 ITGA2 ITGA5 ITGB1 ITGB3 ITGB8 ITPKB ITPR1 ITPRID2 ITSN2 JADE1 JAKMIP1 JARID2 JMJD1C KAT6A KBTBD6 KCNE4 KCNH8 KCNK1 KCNK2 KCTD12 KHDC4 KIAA0513 KIAA1217 KIAA1549 KIF1B KIF5C KLF11 KLF12 KLF3 KLF6 KLHL2 KMT2E KMT5B KPNA4 KY LAMA3 LAMC1 LAMP2 LANCL1 LAPTM4A LATS2 LBR LCOR LHFPL2 LIF LIMS1 LITAF LMAN1 LMNB1 LNPEP LOX LPP LRCH1 LRCH2 LRIG3 LRRC7 LRRC8B LRRFIP1 LY75 M6PR MAGI1 MAGI3 MAMDC2 MAP1B MAP3K1 MAP3K20 MAP3K5 MAP3K8 MAP4 MAP4K5 MAP7 MAPK1 MARCKS MARK1 MAT2B MATR3 MBD4 MBNL1 MBNL2 MBP MBTD1 MCL1 MCTP2 MDFIC MED13L MED8 MET MEX3A MEX3B MFSD8 MGAT2 MGAT4A MIB1 MICAL3 MICB MIER1 MLLT10 MMD MPPED2 MRTFB MTDH MTF2 MTMR4 MTMR9 MTSS1 MYB MYCN MYLK MYO1D MYT1 MYT1L NABP1 NCAM1 NCOA7 NDEL1 NEDD4L NEGR1 NEO1 NEUROD1 NF1 NFAT5 NFE2L2 NFIB NIBAN1 NIN NIPBL NKTR NOD1 NOL4 NOVA1 NPAS2 NPTN NPTX1 NRCAM NRP1 NRP2 NRXN1 NSD2 NTN4 NXPH1 OAS2 OSBPL3 OSMR OSTF1 OSTM1 OXR1 P4HA2 PABIR2 PAFAH1B2 PAK5 PALLD PAM PAPOLA PARP14 PARVA PATZ1 PCDH10 PCDH17 PCDH7 PCDHA1 PCDHA5 PCDHA9 PCGF3 PCGF5 PCMTD1 PCSK2 PDCD1LG2 PDE3B PDE7A PDGFRA PDIK1L PDS5B PELI1 PELO PEX13 PEX5L PFN2 PGM2L1 PHF20L1 PHLDB2 PIK3R3 PIP4K2A PKIA PLAG1 PLCB1 PLCL1 PLCXD3 PLEKHA1 PLS3 PMAIP1 PMP22 POGZ POLR1F POU2F1 PPARG PPARGC1B PPCS PPM1B PPM1D PPM1H PPP1R3B PPP2R1B PPP2R2A PPP2R5C PPP2R5E PPP3CB PRDM1 PRDM10 PRDM2 PRKACB PRNP PROX1 PRR15 PRRG1 PRRG4 PRRX1 PRUNE2 PTBP2 PTGER4 PTHLH PTP4A1 PTP4A2 PTPN2 PTPN9 PTPRD PTPRE PTPRJ PTPRK PURA PURB QKI RAB10 RAB11FIP1 RAB11FIP5 RAB27A RABGAP1 RALYL RAP1A RAP1B RAP2A RAP2C RAPGEF2 RAPGEF4 RASGEF1A RASSF8 RBBP6 RBM5 RBMS1 RBMX RCAN1 RCN1 RDH10 RECK REEP3 REEP5 RELCH REV3L RGL1 RGS2 RIC1 RICTOR RIMS1 RIMS2 RNF144B RNF152 RNF213 RNF217 RNF38 RNF44 ROBO2 RORA RPS6KA3 RPS6KA5 RRM2B RSBN1 RSBN1L RUFY2 RUNX1 RUNX1T1 RUNX2 RUNX3 RYR2 SAMD12 SAMD4A SAMD8 SAR1B SATB1 SCML2 SCN1A SCN2A SDC2 SEC11A SEC14L1 SEC23IP SEC24D SEC61A2 SEL1L SERPINE1 SETD5 SETD7 SFXN5 SGMS1 SGMS2 SH2B3 SH3BP5 SH3GLB1 SH3PXD2A SHPRH SIRT1 SIX1 SLC12A2 SLC12A5 SLC16A10 SLC16A14 SLC17A6 SLC25A24 SLC25A27 SLC2A13 SLC2A4 SLC31A2 SLC35D2 SLC35F5 SLC39A14 SLC39A6 SLC39A8 SLC44A1 SLC4A10 SLC4A4 SLC4A7 SLC60A2 SLC6A15 SLCO3A1 SLITRK1 SLK SLMAP SNAI2 SNRK SNX13 SNX4 SNX9 SOCS3 SOD2 SOX11 SOX4 SOX6 SP100 SPOCK3 SPRED1 SQSTM1 SRPK2 SS18L1 STARD13 STAT3 STC1 STEAP2 STEAP4 STK17B STOX2 STX7 STXBP1 STXBP5 STYX SULF1 SUMF1 SUSD6 SUV39H2 SWAP70 SYNCRIP SYPL1 SYT1 SYT4 TACC1 TARDBP TBC1D8 TBC1D9 TCF12 TCF20 TCF4 TCFL5 TENT5A TES TEX2 TFPI TGFB2 TGFBI TGFBR1 TGFBR2 TGM2 TGOLN2 THBS1 TIAM1 TIMP2 TIPARP TLCD4 TMCC1 TMEFF1 TMEM26 TMEM50B TMEM86A TMEM87B TMTC1 TMTC3 TNF TNFAIP3 TNFAIP8 TNFRSF10B TNFRSF1B TNFSF10 TNFSF11 TNKS TNRC6C TNS1 TOB1 TOM1L1 TOMM70 TOP1 TOX TOX3 TPM1 TPP1 TRAK1 TRAM1 TRIM14 TRIM33 TRIM37 TSC22D1 TSLP TSPYL4 TTC9 TUT4 TUT7 TWIST1 TXNDC15 UBE2J1 UBE2W UBE3C UGCG UGP2 UGT8 UHMK1 USP34 USP37 USP53 UTRN VASH2 VCL VCPIP1 VEGFA VPS36 VPS37A VTI1A WASF1 WASHC4 WDR20 WIPF1 WNK3 WTAP XKR4 XKR6 XPO7 YBX3 YOD1 YPEL2 YTHDC1 ZBTB10 ZBTB18 ZBTB38 ZBTB5 ZC3HAV1 ZCCHC14 ZDHHC17 ZDHHC23 ZEB2 ZFHX3 ZFP36L1 ZFP36L2 ZFPM2 ZIC5 ZMYM2 ZMYND11 ZNF207 ZNF217 ZNF24 ZNF248 ZNF25 ZNF292 ZNF326 ZNF516 ZNF638 ZNF697 ZNF704 ZNF711 ZNRF2 ZYG11B
